Paper: PMC6657420 (part 2 of 7)
Gene lists read by software from the paper's tables and supplementary files (Rummagene). Names were converted to human gene symbols, whatever the organism studied; row order is not kept.

Column: Table_1.xlsx-COAD_mut-Gene
Genes (1884): MUC6, GOT1L1, UBR4, YTHDC2, NLRC4, ABCF3, RALGAPA1, TMEM37, OR6P1, RELN, BSN, SETD1B, BTAF1, TNRC6C, KCNH5, MIA3, USF3, PTPRZ1, FSTL4, SLC24A4, ACAN, SNTG1, ITPR1, SYCP2, PCDHA11, MYH1, TRNP1, NEXN, ERC2, DLGAP2, WDFY3, NUGGC, MCHR2, ZNF804B, SULF2, CSMD2, ITGB6, SAMD9L, NOTCH2, OVCH1, PRKRA, TRIO, OMA1, TCOF1, TRIM46, MYH7, AHNAK, XYLT2, TSHZ2, FRMPD4, ADAMTS9, CLEC4F, SPTBN5, CAMSAP1, ACVR1B, TAF2, DDX18, RIC8A, CUL9, LATS1, EP300, CDH17, CPAMD8, MSH3, GCNT2, ULK1, REV3L, MON2, VPS13D, MSH2, OR6C76, USP48, SLC12A7, ADAMTS2, SPTBN1, RASA2, BMPR2, CES5A, WWC3, DOCK3, ITGAL, KRTAP10-7, ZNF236, GRIA1, ADNP2, CDH11, DHX29, NGEF, DCLK1, MYO15A, DIP2C, HEATR5B, TACR1, FAM171B, FCRL3, C3, CUBN, IDH1, KRTAP5-1, CDC42EP1, GRM5, CD58, KIF16B, ARHGAP20, PLPPR4, GLI3, CDH18, GATA3, ARAP2, SPHKAP, FAM186A, SMARCA1, PAK5, RSPO2, ZFHX4, OSMR, SLC26A8, FOXI1, MAP1A, GRM1, KANSL1L, OR2M3, ZNF831, ANK2, TNR, HIPK2, MOCOS, CATSPER1, HMCN1, CSMD3, LRP4, ZNF212, RET, ZNF615, NCAPD2, MUC16, TCF20, CTNNB1, KALRN, MUC15, BRD3, GALNT3, DEPDC5, FREM2, TNFAIP3, COL4A6, HDAC4, OR4M2, CDH6, UHRF1, SATB1, AFF4, MYCBP2, PCNX2, FHOD1, RGS12, AIM2, MACF1, ZNF423, PKHD1L1, ARAP3, SCN3A, BMPR1A, RPS6KA2, MAGEC3, SORBS2, TOGARAM2, MYH14, LTN1, TSPOAP1, JPH4, FAT3, KIAA0319L, LYST, JMJD1C, NCOR2, SMCHD1, FGD1, STK39, ATP11C, KNL1, EYS, ZNF16, ZNF609, UPF2, USP8, MED12, GPR141, IKZF4, SRGAP3, ATOSA, DIP2B, TAF1, SETX, HCN4, KRT2, ESPL1, CD163L1, PCDH18, KAT6A, C6orf118, ADCY2, PIEZO1, UBR5, ADCY5, MYOM1, SBNO1, TRRAP, TTN, ABCA6, BCAS3, ZFP37, ATRNL1, CACNA1D, ZNF189, FBXL15, COLEC12, GSE1, UNC45B, CELSR3, NRK, CDH8, RAPGEF1, CP, DICER1, CCDC88A, CHUK, RTL1, SERPINA9, NOL6, NMUR2, BLM, EFCAB5, RGS3, ZNF451, PRDM2, CEP290, PDCD11, ATP13A3, REST, SCAI, CLASP1, TENM1, GPATCH8, ZFP36L2, RICTOR, VIRMA, ARHGAP21, CDC42BPB, PRKCSH, PPL, NTRK3, PNPLA8, TRPC6, KCNB2, FSCN1, PRRT2, NPAP1, UGT3A2, ADD3, LRP1B, MED14, TMEM131, ZNF536, LARP4B, DOCK8, DNAH10, BCOR, HBS1L, RNMT, ALK, PLEKHG4B, DIAPH3, CLSPN, KRT4, RBM26, FYB2, GIGYF2, DLC1, ABCA5, LAMC3, ASH1L, GLUD2, TEK, STAMBPL1, ATP8B1, ACACA, TOPBP1, BRAF, EP400, TLN1, GPNMB, DGKD, NSD2, A2M, TRIM26, RNF182, SDK1, OPLAH, MYO18A, CEP250, ANO10, TNN, WDR81, LMTK3, PRDM9, TEAD2, ZFR, N4BP2, GRIN3A, PHF2, ATP2A1, RTN1, CYP7B1, KIF2B, PCSK1, WDTC1, ATP9A, NLRC5, SIM1, DSPP, FBXO38, SCN11A, ADCY8, TBC1D32, OR51E1, STK11, UGGT2, DOCK1, FBXW7, ERBIN, BOD1L1, C14orf39, SRGAP1, TACC2, NF2, SCN7A, PTPN13, SHANK2, URGCP, NSRP1, ANO2, TNKS2, ATP1A4, TRIM51, KIAA0319, AKAP4, C1S, LRRIQ3, MFN1, TEP1, CSPP1, KMT2A, EPRS1, HNF1A, UNC79, NAV2, PLEKHH2, USP25, RBBP6, SLC9C1, UBD, MKI67, CYLC1, MERTK, ABCA2, ITSN2, C6orf89, CCSER1, NKTR, MEN1, RGCC, PCDH15, ADAMTSL3, APBB1IP, KCNS3, LRTM3, MAPRE3, ERICH3, KDM6A, MYH6, TMPO, MYH8, ITGB2, PCDHA5, ANKRD12, CACNA1F, RYR2, NES, PCDHA9, SF1, TRIM67, ULK4, ATP11B, DSG4, DNAH14, SPART, TET3, ARID4B, MEGF8, ERCC6, HDAC9, MRE11, EHBP1, ADGRV1, PPP1R10, PCDHB3, KIR2DL3, SCLT1, SGK3, ST18, MINAR1, ADAM32, PKDREJ, ZBTB20, VWF, OBSCN, SLC4A3, CDH9, GGT5, ENAM, BOC, NINL, SYT1, CARD6, KIF21B, ZNF540, ELAVL3, MBD6, LIFR, BRCA2, POSTN, ZDBF2, CCDC73, MGA, PEAK1, KDR, KCTD3, FGF13, TSHR, NCOA2, NSD1, MEGF6, CDH12, STARD3NL, ZSWIM6, SPATA3, BCL9L, ZNF814, GPR179, IQSEC2, ABCA13, ATG9B, SEMA3F, TRIM33, BCLAF1, CACNA1I, TRPM3, CHD6, ETF1, FLG2, UBE4B, FNDC1, PLXNA3, HDX, CYP4A22, KNOP1, FGFR3, FIGNL1, KCTD16, PIGU, USP34, RBM20, MAP7D1, CEP164, ABCC5, SLC4A1, POLI, KIF4B, HOOK3, OR2T33, TIE1, NF1, DNAH3, KCNA3, CD163, RB1CC1, OR8U1, ORAI1, UNC13A, KTN1, CNTN6, ZFTRAF1, CDK13, TUT4, ALG10B, PCNT, DENND4B, PEG3, SPEF2, EIF2AK4, KCP, GUF1, EPHA3, GRIK3, EPB41L3, MAP3K19, SLC9A9, COL7A1, MOGAT3, RGS22, DIAPH2, LAMC1, GJA8, RTKN2, OR5L2, FGFR1, SCN10A, DOCK2, EVC2, DSEL, UBR3, CCDC18, SVEP1, DHX16, EPC1, ITK, MYH13, SETD1A, MRTFA, EZH2, GLI2, MCM3AP, SUPT6H, EYA1, ADAMTS5, ABCB1, CCAR1, TRIP11, IFI16, TTLL2, BTBD3, GPRASP1, KSR2, ABCA8, COL27A1, LRIG1, PKMYT1, PTPRQ, PPFIA2, THAP5, TSHZ3, ZFHX3, EMSY, ADAMTSL4, CNTLN, TSC2, DNAH12, PXDN, CASP8AP2, ABCA10, MLH1, RASGRF1, NIN, TENM4, OTUD4, ZFYVE26, TANC1, BNC2, HUWE1, NBEAL1, SLC44A5, SLITRK1, UACA, DNAH2, OR5V1, TMEM132D, ZFC3H1, SON, CDHR3, CTR9, CHD4, DOCK10, CRY1, AXIN2, NEK1, NLGN4X, PLXNA1, ZC3H13, KDM2B, TTK, DOCK6, NRXN2, ADGRL3, SALL1, DENND4A, PRKCB, FKBP9, LOXHD1, DNAH6, WT1, ITSN1, KCNH1, VWDE, PTPRU, VAV3, OTOP1, KATNIP, KIAA0825, SMARCB1, OBI1, RBM27, NIPBL, TENM3, DNAH11, ATP10A, LRRK2, ATRX, CHML, TIAM1, MROH2B, UTRN, NEURL4, EML1, NID1, DNAH1, ZNF197, POLD3, ABCF1, COL6A5, RTN3, HLA-DQA1, TRPM6, IQGAP1, AKAP7, GALNT17, KCNQ3, CHL1, CACNA1B, RUNX1T1, SRCAP, NFASC, VPS13B, IGSF3, CASR, DOP1A, RLIM, PREX2, FXR1, MAP4K3, PROM1, EGFR, CTTNBP2, DSCAM, PCDH11Y, RPGRIP1, C1D, MYO1F, PIK3CA, OVGP1, HLA-B, LARP7, KAT2B, GABRA6, ENPP2, MAP1B, ZBED11, KRTAP5-2, ZZEF1, TPR, DCHS2, NUP205, PMS1, PKHD1, DKK2, CNOT11, NOTCH4, SEC14L3, COL6A2, ICE1, DIS3L, ANKRD17, ITGA10, CD109, GRIA4, PLCG1, CFAP58, STK31, JAK1, PTPRF, LNPEP, ATP12A, TNFAIP6, LRRC66, CCDC141, SORCS1, HEPH, PSMA7, GPR149, BLTP3B, TTLL10, INTS4, STAB2, MELK, ZNF469, CHD9, NHS, MROH5, PARP1, MIDEAS, MAST4, TANC2, RASGRF2, RNF43, DSC3, TRPS1, CCDC180, SPTAN1, OR5K4, ERBB4, RUFY1, SETD2, ZNF365, WDR7, LRRN3, SLC35G2, TG, SLCO6A1, ARID1B, ZFPM1, MYH15, TRAPPC8, CACNA1E, ARHGEF15, SMARCA4, TMTC2, MAGEL2, SSC5D, ADGRL2, IRS1, SEC31A, AGRN, COL5A1, EPC2, CEP162, GABRA4, RAPGEF2, PRUNE2, KIF13A, KIF20B, IVL, MUC17, ADORA3, KLC3, PAPPA2, MDN1, DIDO1, TRPM2, BICC1, DSCAML1, LARP1, EIF5B, ALG11, TNRC6B, MUC4, GPR158, TOP2A, ECE2, PCDHB15, CRISPLD1, MYO9A, TVP23A, ERCC5, NLRP1, SCN8A, ADGRG4, HIP1R, ZNF518A, PTPRN2, GRIN2A, EPPK1, KCND2, ACKR3, DGKB, AKAP3, CTNNA2, SMC1B, EFHC2, OR5W2, NUP188, CNTNAP2, CYLD, ABCB4, BIRC6, ADAMTS20, COL4A2, SYCP1, SYNE2, TDRD7, NTRK2, ROBO1, EML6, LHCGR, GAA, SCAF11, PCDHGA11, PTPRM, STAT5B, ACVR2A, ZNF644, LAMA1, CRTC1, COL3A1, ZC3H18, CENPF, NALCN, CENPC, SLC45A2, TARP, HECW1, ZAN, HERC2, FRMD4A, PPM1E, COL18A1, SRFBP1, CAMSAP2, MLH3, PPRC1, ASPM, BLTP1, TRMT10C, PCDHA12, SIPA1L1, DCAF12L2, TRIOBP, NLRP7, GDNF, LIMCH1, BAX, EBPL, DYNC2H1, UTP20, USP35, RAI1, ATP10B, ZNF862, SYNE1, EPHA6, NRG1, JAK2, SALL4, GIGYF1, PDGFRB, PDS5B, TDRD6, LTBP3, UNC80, CLTCL1, PCLO, DNAI4, SHPRH, UGGT1, STAB1, KRAS, TGIF1, SLC4A10, XRN1, ITGB4, ABL1, ALPK3, TPTE, PLXNA4, NAA15, JARID2, RAD51AP2, NEB, SAMD9, MST1R, FGFR2, LMO7, NLRX1, MAP2K4, DMXL1, PAX3, PCDHA13, WWP1, ASCC3, ARHGAP30, ADAMTS3, GRM6, MGAT4C, ABCC4, PIK3C3, HELQ, TPO, MYRIP, KSR1, ACACB, HORMAD1, PABPC3, LPA, F8, IMPG1, ZNF626, ARHGAP22, KCNQ5, DNAH5, OTOF, NEXMIF, FLNA, IGSF1, CSF1R, KLKB1, SCN2A, METAP2, FBN1, MAP3K4, MYO7A, ABCC1, ENPEP, WDR17, MMP13, ZNF43, AKAP11, ERN2, DDHD1, RPL22, CEP350, PTPRG, AKAP12, TNXB, SLC6A4, NRXN3, RCSD1, NUP210L, RHPN2, SLX4, IGSF9B, BRSK1, TASOR, RYR3, ZGRF1, CDC7, PCDH10, OCRL, KDM3B, CHEK2, MMP12, SMARCAL1, WDR49, ERBB2, ADGRB3, NOL4, PLEKHA7, RUNX1, CTNNA3, FLNB, MYOM2, CDK12, CEP135, CASP5, MCM7, ANKHD1, CAMTA1, TECTA, CCNB3, TMEM94, ASTN1, CDH10, CCDC66, CFAP251, NACA, ZNF717, FMO5, NBAS, CACNA1G, SMTN, RYR1, WBP1, MGAM, CNOT1, KCNH8, SMAD4, SEC63, CNKSR3, TAF1L, FER1L5, AASDH, UBE3A, LAMA2, MCF2L2, VHL, RBL2, COBL, PDGFRA, KAT6B, ELMO1, PRKCG, CELSR2, PIK3CG, COL2A1, ZNF462, CNTN5, SMC2, IFIH1, VEPH1, ODF2, HECA, CLSTN1, SIGLEC8, ERMP1, GUCY1A1, ABCC12, RBM15, AKAP6, TMEM60, CHST15, ANKS1A, TRPC4, TRERF1, IGF2R, MYO1E, NBEA, CHD3, ABCA3, ZFYVE16, PPP1R3A, PKD1L2, NCKAP5, BRD1, ALS2, SHROOM4, GTF3C3, HIVEP2, DUOX1, MAP3K15, GIMAP8, ZNF318, CRACD, ANKRD11, FZR1, MYOCD, ADGRF4, LRRIQ1, LNX1, RTN4, APAF1, EXOC4, PTCH1, VCPIP1, DYNC1I2, NLRP13, FN1, BCL9, POLR1A, OSBPL11, FANCM, PCDHGA5, DAXX, ROS1, SCN1A, DLEC1, KDM5B, FMN2, KLHL10, ESRP1, CREBBP, ABCA9, TRPM7, DCAF4L2, ARSJ, MYH11, TCHH, CMYA5, HTR5A, MYO9B, SMARCC2, RNF20, DPP10, PCDHA6, ALDH1A2, CELSR1, TTF1, ADAMTS16, CACNA2D1, F9, BCHE, IL33R, SULF1, SCAF4, B2M, PXDNL, RANBP6, ZNF521, AMER1, TBX5, FREM1, HCFC2, DHX30, KIAA1755, CDH26, CACNA1A, DMBT1, ABCC9, PKN1, ART5, IGSF9, TRPA1, ABTB3, GRM8, KMT2E, GRM7, PRR14L, CDH23, BRINP3, USP9X, DMXL2, TAOK3, A2ML1, DNAH8, ARHGEF7, NTNG2, PIK3C2G, FAM120B, USP28, NLRP3, KRTAP10-6, NANOS1, STAU2, TTBK2, SDK2, CCDC39, TMEM132B, ARID2, EPHB1, MAGEA1, MDC1, NRDE2, SENP6, LRBA, CDH2, TGFBR2, ZFYVE28, DDB1, DCTN1, PCDHA4, PRKCI, BMP2K, OR4D10, FAM47C, PIK3R1, FMNL3, MEPE, LRIG3, KCNA1, NCOA7, SMC4, ZNF91, SLC23A1, NCOA6, GOLGB1, IRX1, NAV3, GUCY2F, FAM47B, SEMA5B, MYH3, USP36, PLEKHA6, RBL1, DHX36, SCAPER, TBCK, TIAM2, ZMYM4, ADCY9, TJP1, CPAP, HNRNPL, RIMS2, RAPGEF6, LAMA5, IFITM3, MYH4, CDK5RAP2, NCAM2, HRNR, ANKRD26, SBNO2, AFM, KLHL34, RPS6KC1, RBMX, SYNM, TRHDE, PRTG, RBM5, ANO5, SOS1, SLIT3, MTMR9, ARHGAP5, DISP3, JAK3, ATXN3L, ZC3H6, NLGN1, ZNFX1, CCDC28A, RGSL1, DAPK1, DEFB126, DIP2A, MTOR, HLA-A, PATJ, ZMYM6, SNRNP200, SHOC1, TNPO1, FANCD2, MN1, MMS22L, STK36, BRD10, APOB, USP26, WNK1, KIDINS220, KLHL22, TRAPPC10, PCDH12, CLOCK, ANKRD30A, ABCA1, ROBO2, PTPRD, TUBA3C, LRIF1, ABCA12, ADGB, RPTN, CHD7, GABRA5, RP1L1, SLC28A2, PRKCH, BCL11A, PLIN4, PIP5K1C, PKD1L1, PLCH2, SCN4A, HFM1, NCKAP1L, BPIFB4, TOX4, MYH7B, CLK4, USP32, ZNF98, SOX6, SPTA1, MYO10, E2F7, USP7, ATG2A, ARHGEF25, HECW2, RGL2, TRANK1, PRRC2C, SLC4A4, RBM38, CROCC, ADCY1, WNK2, HEATR5A, PTPRJ, MYO5C, NOD2, BEND2, KIT, TRIM58, PMEL, MXRA5, FBXL7, RBM19, PAPPA, EPHA5, CPZ, CTNND2, FAT2, PRKD2, YLPM1, TEX15, DNAH7, SOX9, PRRG1, COL4A4, BDP1, NCAPG, XIRP2, NLRP9, COL22A1, KCNU1, PLEKHG2, SLC12A2, CBL, PCDH9, CSMD1, TTC28, FLNC, DPP6, ASXL2, SYNGAP1, NR1H3, BICRA, PCDH17, MUC5B, IARS2, EXPH5, PCARE, HOOK1, GREB1L, LMNB2, NOTCH1, TRPV5, KCNB1, TNNC1, LAMB4, ZNF516, MTUS2, MECOM, TET1, ZNF583, RNF123, FRY, PTPN11, RBPJ, POLK, CARD11, PLXNB2, GRIA2, NEFM, THSD7B, EFEMP1, ADAM7, AHCTF1, HECTD4, MUSK, HIVEP1, RNF145, MEFV, PALB2, CNOT12, PTPN14, PTCH2, FAT1, ATAD5, SLC8A2, PTK2, DNMT3A, DNHD1, CACHD1, DPYD, CNTN4, ARHGAP36, IFI27, G2E3, PLG, MYO3B, PDE4DIP, TLL1, VPS13C, QRICH2, ZNF648, RADX, FER1L6, PLCL2, DCC, SLITRK3, MVK, MPP2, PLCG2, PTPRK, ANK3, ENPP1, MED12L, IGFN1, GCN1, NRIP1, VAV2, RANBP2, OTOGL, TFAM, GON4L, HELZ2, ATP13A5, ITPRID2, CTNND1, NCOR1, IBTK, HERC5, TOP2B, DAB2IP, DGKH, MAP7D3, ZEB2, SV2A, DYNC1H1, BRCA1, TEX14, PPP1R12B, SIGLEC1, LIAT1, SSRP1, CNTNAP5, LRRC7, BRWD3, SPATA31D1, COL11A1, IRS4, LCE4A, KRTAP4-3, SORL1, ATP2B4, ARFGEF3, ARFGEF2, PLA2G4E, BCAP29, PRDM1, IQSEC3, GREB1, ARHGAP35, TRAPPC9, CYB5R4, DCX, ABCB11, PKN2, IGSF10, PRAG1, FGD6, THSD7A, ROCK1, EVPL, ADGRL1, AK9, ZNF292, NUF2, MTCL1, COL4A1, DACT1, ZMYM2, ASXL1, SLC7A2, IL13RA2, LLGL1, HYDIN, CHRM3, IL1RAPL1, PIK3C2A, FAM193A, GRIK5, PIKFYVE, CKAP2, RPTOR, ITGAV, PAX6, ERBB3, THBS2, CEBPA, LRP12, MNDA, PRR12, MED13, FLG, REDIC1, TGM2, MC3R, CACNA1C, FRAS1, DCLK3, CACNA1H, PPARGC1A, KDM5C, MUC2, SNX25, HEATR1, NUP210, DLGAP3, HIVEP3, GATA1, FSTL5, ADAM29, KRTAP5-11, PCDHA1, ADGRB2, MDGA1, SERPINB10, SNX13, JAKMIP1, LRPPRC, TRPC3, AHDC1, TAS1R2, DDX24, DHX34, LMAN1, ARID1A, ITPR2, GLI1, HPS3, MARK1, MPHOSPH10, SLC22A10, AKAP9, SIN3A, MYO1G, INSRR, AHNAK2, ARHGAP29, ALDH1A3, ZFAT, RADIL, LRRN1, ZNF761, ATXN1, FPGT-TNNI3K, ZNF835, ATAD2, ARFGEF1, MYO16, KIF21A, EPHA7, SELPLG, KCNA5, VPS13A, ESRRA, KMT2B, PLCE1, FOCAD, POLE, MSH6, WDR64, MAGEC1, USH2A, SCN9A, TCF7L2, KMT2C, ZFYVE9, COL5A3, PKD2L1, PCDHGA4, COL6A1, MYH9, CENPE, COL6A3, AP5Z1, EXOC1, PRRC2B, ATP2B3, GNPAT, MYO5A, CDH4, IQGAP2, SACS, PLEC, MYBPC2, SH3BP4, NLRP8, AKAP13, SGO2, USP24, NUP214, SCN5A, ZRANB1, CFAP43, INO80E, PIWIL1, LRP2, SAFB2, DCHS1, MYO18B, NLRP4, KRT1, XKR6, ETAA1, GALNT15, KIF25, CFAP45, CWF19L2, CHD1, CPLANE1, KIAA1549L, BRWD1, SVIL, AFF3, SZT2, ZNF804A, APC, KDM5A, TMBIM4, ALG13, USP29, ARHGAP32, CCDC178, CR1, DOCK5, ZBTB33, AMOT, ADAM28, ARHGAP31, MAP9, FLT3, FCGBP, FBXO40, KIAA1549, BCORL1, CLSTN2, ABI3BP, SH2D3C, SMOX, MAP4K4, AMBRA1, BRD8, RIMS1, RORA, WDR87, ABCA4, UBE3C, ZNF646, HTR2A, HCK, ARHGEF10, INSR, PCDHA2, SMARCAD1, HERC1, DNAH9, PRKDC, NRXN1, PPP1R12A, CHRM2, QSER1, SLC12A6, CEP192, DYSF, PGAP3, CUX2, COL12A1, TUT7, PARP14, BRD4, RNF213, C8B, RTTN, BPTF, PHF3, STK10, OR6C75, ITPR3, WDR55, TP53, CASZ1, ADAMTS4, MYH2, PIK3C2B, LAMB1, L1CAM, PKD1, KNTC1, RNF128, MAST2, PSME4, VCAN, NCAPD3, TMEM169, XIRP1, FYCO1, KIF26B, PCDHB8, TRIM24, FBN2, TEX11, TTC21B, CPED1, SLIT2, ECM2, CCAR2, RB1, PTPRC, SCYL2, PYGB, CIC, COBLL1, GAPVD1, ATAD2B, FRMPD1, GPRIN1, BMP1, FAT4, BAZ1B, MAGI1, SMG1, DHDDS, ADAMTS13, FSCB, LTBP1, PLXNB3, PCDH20, ADAMTS19, NPAT, PCSK5, CASS4, GOLGA6L6, BAZ1A, DDX23, RECQL4, TICAM1, PMEPA1, P2RY13, ALMS1, OCA2, CADPS, ADAMTSL1, PYHIN1, COL6A6, TNS1, KCNT2, DST, ATG2B, ABLIM3, AGXT, FILIP1, SLK, DDX27, TNRC18, DDX60L, SMC1A, MYL1, MYLK, ELOA2, COL14A1, ATM, NCAM1, TAF1B, MCF2, AMPD2, EPHA4, DMD, PLEKHA5, EPG5, PDE3A, PRKD1, SASS6, ST6GALNAC3, ZDHHC8, USP40, CACNA1S, FNIP1, SERPINA2, KANSL1, TTC3, PRDM16, PTPRS, PLXNB1, RBAK, TCERG1, ERCC3, SLITRK2, CYP4F12, FLT1, CSNK1D, ABCA7, DNAI3, LCT, PI4KA, KANK1, EXD3, CACNA2D3, AXL, SLAMF1, SLC25A2, ASTN2, CNTRL, PRKCQ, NANOS3, ASAP1, SLC3A2, TBC1D23, ZMYND8, MAGI2, PTPRB, WNK3, CDC42BPA, KCNH7, DYNC2I1, ALPK2, ARHGAP11A, BAHCC1, CHD8, KDM6B, HSPG2, LRFN5, LAMA4, TXNDC2, ADAM18, KCNMA1, GPRIN2, SBF1, MAPK6, KRTAP4-1, AGTPBP1, CDC73, SPAG17, GRID1, DNAH17, FETUB, PAXIP1, NT5DC3, NRAS, XPO4, JAKMIP2, WDFY4, FAM135B, MBD5, SPAM1, TMPRSS15, SPEG, GOLGA4, FAM194C, GNAS, CYP21A2, SPTB, OSBPL1A, FAM47A, CNTNAP4, CFH, GTF3C1, ZNF233, KIF1B, OSBPL2, CHD2, RAD50, ENTPD4, MYO3A, PDZD2, ANK1, KIF26A, INTS6L, PCDHGA6, TRIM17, ECT2, MAPRE2, PCDHGA12, POLD1, TENM2, TRIP12, NYAP2, PLCB1, LRRCC1, PHIP, PRP4K, ADAMTS18, CLUH, P3H1, COL4A5, PTPRT, FBN3, GRIN2B, UNC13C, FRYL, PTEN, FLT4, MYO1A, INTS1, FASN, PFKP, GRID2, DOCK11, AREG, NEFH

Column: Table_1.xlsx-COAD_amp-Gene
Genes (220): TMEM248, RALGAPA2, ARMC10, RAD21, GZF1, YAE1, NDUFAF6, TDRD3, RB1CC1, IKBKB, ATAD2, ATP6V1H, INTS15, EXOSC4, AKAP11, AAR2, GGT7, GINS1, PRKDC, CYRIB, LRWD1, ASH2L, DYNLRB1, AVL9, PCMTD1, ACSS1, FAM185A, AURKA, ACTR5, DSN1, RIN2, TUBGCP3, MTMR6, DHX35, MGME1, RCBTB1, MIPEP, RB1, AUTS2, PTDSS1, SLC13A3, TRPC4AP, ACTL10, DSCC1, NANP, ATP5F1E, FARP1, MKKS, TCEA1, DZANK1, ATP6V1C1, CPNE3, ZFP64, CUX1, TMEM230, POMP, PDRG1, MPLKIP, SNRPB2, RNF170, RIDA, DUSP15, DCAF13, RAB5IF, CPSF4, ZNF133, GTF3A, NXT1, EIF3H, ADRM1, CHD7, POM121C, XRN2, IFT88, CRNKL1, RUBCNL, RBL1, MAVS, HSPH1, ERLIN2, BAG4, SPATA25, BPNT2, ZNF107, RPL7, SPIDR, RPS20, PLPP5, CHCHD7, MRPL15, ANKEF1, COG3, CPAP, ELMO2, SLC7A1, ABHD13, ARGLU1, NCOA3, AP3M2, LACTB2, LRATD2, FAM217B, DSTN, ATP11A, CCT6A, CST3, RAB11FIP1, MICU2, PHF14, SNTB1, DLGAP4, SLX4IP, FIGNL1, TRIM4, CHD6, RBIS, GGH, YWHAG, PDP1, YTHDF3, KIF16B, OSGIN2, CUL4A, ADNP, EIF6, GTPBP10, BIVM, DDHD2, MRGBP, RRS1, COMMD6, CEP250, PIBF1, CDK13, SNRPB, CDK8, HMGB1, ENTPD6, GINS4, ANKRD10, PFDN4, ANKIB1, TAF2, MACC1, PHF20, DDRGK1, ARHGEF7, ALG11, BZW2, LPIN3, BORA, ADAM9, GPAT4, BUD31, HGH1, ANKRD46, MTERF3, SHLD1, MCM8, AHCY, ZNF217, APMAP, KAT6A, BAZ1B, ABHD12, UGGT2, ARFGAP1, BCL2L1, NDUFAF5, TFDP1, SPRYD7, ACOT8, STARD3NL, C1GALT1, SPATA13, TOP1, XPO4, CDS2, MRPL57, ZMYM2, POM121, NSD3, CHMP4C, ARMC1, CKAP2, PROSER1, EFR3A, ATP9A, TMEM67, NUP58, FNTA, GID8, SAMD12, MRPS28, MPHOSPH8, ADISSP, MAL2, HOOK3, NSMAF, ALG5, LNX2, UBE2D4, IDH3B, IFT52, TASP1, BLCAP, PEX2, ZNF273, SEPTIN7, OTUD6B, POR, TGS1, AP1S1, POLB, TERF1, SLC52A3, MALSU1, ARFGEF1, WWP1, PMEPA1

Column: Table_1.xlsx-COAD_del-Gene
Genes (297): PITHD1, ATP8B1, CCDC68, PRORP, BNIP3L, ANKFY1, MAPRE2, TMCO4, KCTD1, GAREM1, MIMS1, IRF2, ZNF280D, PPP4R1, CEP104, CCDC85C, ERICH1, HMG20A, BTBD1, PRR14L, DNAJC11, CNTROB, UBE2G2, ZNF644, CCNDBP1, CLSTN1, ITPK1, PCNX4, MSRA, HMBOX1, PEX26, COPS2, DNAJA4, ANKEF1, SEC11A, CAST, MYL12A, GATD3, SERPINB8, NDUFAF5, HDHD2, MFHAS1, KDSR, AAGAB, MTMR9, NEK9, MTMR10, YTHDC2, KIF13B, ATP6V1D, TXNL1, ACTR10, PLEKHM2, PSD3, XKR8, ADISSP, EPN2, MIA2, MBP, PEF1, CLN8, LRRC57, NT5C2, METTL14, NGRN, RALBP1, PPP1R13B, MAVS, TTI2, WRAP53, AP4S1, MEX3C, SLC25A46, TIMM21, ATP5PF, SMG6, ENTPD4, FBXO7, TMEM230, ROCK1, AFG3L2, ATP5F1A, BCL2L13, AP4E1, EXOSC10, CNOT7, NCBP3, ZNF624, CRK, ITGAE, RALGAPA2, TANGO2, ATP6V1B2, BRF1, ATP2A3, SRP14, SZRD1, MAP2K5, EXTL3, BCL2, ADAM9, C18orf32, USP3, TBC1D22A, MYO1E, PRAG1, USP43, CHMP1B, GTPBP1, CTNS, ELP2, SNX6, TRAPPC11, AKT1, COQ6, EMC7, TVP23B, AGL, TAB1, SNX2, RELCH, BAHD1, ZNF592, NDUFV2, SPG11, FBXO16, EAPP, GANC, PIK3C3, AKAP10, ACO2, TNFRSF11A, CAMTA2, ALKBH5, LPIN2, ASH2L, ESCO1, R3HCC1, PGGT1B, RNF19B, CASP9, INTS9, AKR7A2, BRF2, L3MBTL2, CSNK1G1, MTFR1L, POLDIP3, DOCK5, ELP3, DPH1, TMX4, RAB27B, TMED10, LMAN1, DHDDS, WDR7, GOLGA7, FECH, VAPA, NDUFC1, NRDE2, SRSF4, STX8, DZANK1, ZC3H14, KDF1, METTL4, AGPAT5, NCOR1, REEP5, AQR, SARAF, ERI1, KIF16B, PRMT2IP, TPGS2, ZBTB7C, CDS2, SDHB, UBR1, ICMT, ABHD3, IMPACT, WRN, GALNT1, POLR2M, CAPZB, DSC2, ELAC1, SH3RF1, ALDH3A2, GOLM2, MAP2K4, MAP2K1, MAPK1, RMC1, RAB11A, FAM219B, AP1B1, ADAM10, MGME1, ZNF133, PRPF8, PACSIN2, ADPGK, PTPRA, SS18, GUCD1, PITPNA, MBD2, PTEN, MCM3AP, DSG2, ACADM, LONRF1, ADPRM, SMAD4, PLPBP, ANKRD13C, CTSB, TTC23, SOCS6, PINX1, ELP5, LUZP1, POFUT3, NUP50, MAPK7, GINS4, NDUFV3, SHLD1, CCDC25, PHLPP1, ASB7, CAMK2D, ELAC2, MAP2K3, SLC52A3, UBE3A, COX10, CCNK, DBT, VPS13D, TMEM107, PAFAH2, KIAA2013, MIB1, ASAH1, ACADVL, GSR, DHRS7B, PPP2CB, FEM1C, RIN2, CXXC1, MCPH1, PPP2R2A, NECAP2, ZNF24, CDC25B, FAM76A, ABHD17C, SIPA1L1, ATG12, SMAD3, GMEB1, NAGA, TSLIG3B, RMDN3, SCO1, ATP9B, ZCCHC2, CRNKL1, DTD1, ATXN3, C14orf119, MYO5B, CDCA2, ABR, ARHGAP5, DEPDC5, KAT14, DORIP1, ABCD4, SNRPB2, BLOC1S6, ARHGEF16, PTGR3, ANKRD12, ARF6, KIAA0753, DDHD2, CASP3, ENOSF1, ERLIN2, RIOK2

Column: Table_1.xlsx-ESCA_mut-Gene
Genes (358): SALL1, NCKAP5, ASXL1, CMYA5, ADAMTS2, RIMS2, MDN1, NELL1, VPS13B, BRINP1, WDR17, SLITRK5, COL6A6, PLXNA4, CPS1, NRXN3, RGS12, RIMBP2, MTCL1, MDGA2, DYNLL1, TNXB, DOCK3, MUC5B, EYS, RYR3, SPTBN4, PAPPA2, PLXNB2, UNC13A, DNHD1, TLN2, LRFN5, LRRIQ1, VCAN, TENM4, DNAH5, SPATA31D1, FMN2, ATP10D, LAMA1, DNAH14, DPP10, PCDH11X, TGFBR2, SLCO1B3, ADGRB3, CDH7, PDE4DIP, ADGRV1, FBN2, REV3L, MYO15A, APOB, SPTA1, SETBP1, PPFIA2, SMAD4, DCC, ITGA8, CNTN5, EP300, MYCBP2, NALCN, PTPRR, SYNE2, ADAMTS12, LRP1B, ZNF804A, ZC3H13, RYR1, HIVEP2, PIKFYVE, CAD, CHD9, CFAP54, DNAH11, FLNC, KANK1, DIDO1, DNAH2, NID1, RNF213, CDH9, CACNA1H, MMP16, NCOR2, ARHGAP5, APC, COL11A1, DST, PLCL1, ADRA1D, SMARCA4, ANK2, FCGBP, CNTNAP5, THPO, MYH7, FAT1, FSIP2, PCLO, COL6A5, KIDINS220, TRRAP, SAMD9L, NUP210, TNR, SDK1, SRCAP, MEGF8, BRINP3, RP1, TDRD15, MROH2B, AHNAK2, MAP1B, NFE2L2, SMG1, ABCA12, BOD1L1, ADAMTS19, PHF1, CNTN6, PXDN, SRRM2, HERC1, CDC27, PTPRT, XIRP2, TRPS1, NOTCH1, TP53, ZNF521, NRXN1, MYH1, HERC2, FANCM, DCHS1, GOLGB1, DLG2, MACF1, ZFHX4, ZNF804B, GRM1, AKAP9, DNAH10, RBM27, LOXHD1, FGFR1, CFH, NCAPD3, ZNF536, PRKDC, GRM8, MTOR, SCN5A, PAXIP1, ARHGAP21, KALRN, ANKRD30A, HTT, USF3, MUC17, ADCY8, CTNNA2, VPS13C, FBXW7, ADAMTSL1, MCC, FREM3, ERBB2, CSMD3, MALRD1, SCN3A, DOCK10, HECTD4, ZNF469, ZNF99, ZNF208, PTPN18, PREX2, FBN3, DMD, PDZD2, KCNT2, HDAC4, OBSCN, RIMS1, THSD7B, MYH2, ARID1A, SIPA1L1, SORCS3, SACS, HCN1, WDFY4, MYH13, ADGRL2, FOXG1, MAP2, NEB, PHOX2A, SUPT6H, UBR4, GRIA4, NIPBL, PKD1L1, PIEZO2, PEG3, PCDH9, PCDH15, DNAH7, ZNF750, GRM3, CCDC175, KMT2C, DNAH8, CDH11, SCN9A, COL12A1, TRHDE, COL6A3, DOCK2, LRP12, NOTCH3, ATM, ZFPM2, PTPRD, ZNF646, FNDC1, PCNT, GRIA1, FREM2, FBN1, ATRNL1, SCN7A, NSD1, VPS13D, RYR2, PDS5B, NIN, ABCA13, NAV2, SLIT1, RNPC3, CACNA1E, AHNAK, LRRC7, LRP4, DSEL, SI, PLXNA2, CSMD2, TSC1, TECTA, KMT2A, CFAP46, MYO16, PCDH17, MED12L, DNAH9, PLCE1, LRP2, WDR87, ZNF831, PLEC, DCDC1, ASXL3, LRRK2, CACNA1A, CHD3, TTN, EVC2, PLXND1, USP24, FRYL, CCDC7, ABCC9, ERBB4, PXDNL, KMT2E, ROBO2, DCHS2, NLGN1, SYNE1, ANK3, MGAM, UNC5D, FAT2, CSMD1, DDX11, KIF26B, PTCH1, PRDM9, NRG1, DNAH6, MUC12, GNAS, CREBBP, SPAG17, CACNA1C, PCDHB3, ERICH3, CNTN1, AKAP13, NBEA, USH2A, CDKN2A, UNC13C, MUC6, HUWE1, PKHD1L1, CNOT1, ZNF292, NCOA2, FAT3, TMEM132C, DNAH3, CELSR2, ASTN2, MTUS2, RELN, MUC16, NAV3, LAMA5, TG, CUBN, FAM135B, STAB2, KCNMA1, FAT4, BIRC6, HSPG2, DYNC2H1, HDAC9, SNTG2, CEP290, VWF, TSHZ3, IVL, ZNF676, PIK3CA, TCHH, MROH9, HYDIN, HMCN1, ARID1B, MUC4, ADAMTS20, ASIC2, TRPM3, SPEF2, UNC80, MYO18B, MYH7B, LPA, KMT2D

Column: Table_1.xlsx-ESCA_amp-Gene
Genes (406): DNAJC19, COMMD2, PPP1R35, ATP9A, SRPK2, PPFIA1, ARFGEF1, ARMC10, CHCHD2, POLB, CACYBP, C2CD3, GPATCH2, PDRG1, CCDC47, FRS2, UTP25, PRKRIP1, PINX1, HUS1, NIT2, ARAP1, ATP5MF, HGH1, B4GALT3, NDUFB9, CLDND1, IPO9, HMCES, SPRTN, SNX5, FKBP15, XRN2, AP3S2, ANKIB1, FH, IQCB1, WIPF2, AARS2, GPAT4, PACC1, SDE2, DDHD2, ZC3H3, TMEM267, NSL1, SACK1H, CASD1, FADD, EXT1, ATP6V1A, MIMS1, IFT80, COPS7A, BAZ1B, RNF7, ARMC1, IARS2, TFDP2, DERA, POFUT1, NFYA, ANAPC15, DNAAF5, SPATA2, MRPL36, PLPBP, DSCC1, MED30, CASC3, EIF3H, FDFT1, CIP2A, IFT22, GTPBP10, WDR70, RUVBL1, CEP70, MIEN1, TP63, PDS5B, IL1RAP, NDUFAF6, AGO2, ZSCAN22, TAF4, SP3, ANGEL2, STAU2, POLR2K, ZSCAN25, RBM48, TYW2, EIF3B, EDEM2, NUP107, CCT2, MED24, ABCC5, PCCB, FYTTD1, ADIPOR2, EHMT1, AP5Z1, GYG1, ABCC10, CUX1, FNTA, DIPK2A, MAGOHB, RICTOR, NKIRAS2, SMARCE1, INTS15, MRPL48, STAG1, ADIPOR1, IMPACT, EFR3A, NSMAF, OSBPL3, MRPS18A, ANAPC2, INIP, PPP6R3, GFM1, DNAJC2, RABL6, SNX13, INTS1, CYRIB, CBLL1, GZF1, SMCHD1, PIGT, EEFSEC, MTERF1, NDUFS8, MTDH, INPPL1, PPP2R5D, EIF2A, ATR, ANO1, C5orf22, INTS13, AURKA, CUL2, DGKG, ARFGAP1, WASHC5, PRKAR1A, YARS2, EMG1, MRPL13, CMAS, PTPN4, TPCN2, OTUD6B, RMC1, IFT122, AP3M2, CHRAC1, FOXJ2, EMSY, KLHL42, TENT4A, DDRGK1, CDK13, SLC49A4, LYPLA1, CLPTM1L, H2AZ2, MCM3, PABPC1, ZNF318, DHX36, TRIM4, IFT52, DERL1, URI1, DDX47, ASH2L, AAR2, CCSAP, C5orf34, BCL7B, CENPL, MAGEF1, BET1, DCUN1D2, PIGU, PHC3, GPATCH1, ACAD9, SEC61G, NELFB, TFRC, FIRRM, AVL9, NCBP2AS2, ARL6, ACOT8, THAP12, ACTRT3, UBE2V2, SMIM19, CRNKL1, NSMCE2, C19orf12, MBNL1, UVRAG, AEBP2, PEX2, COMMD8, APMAP, FAM133B, COX6C, UBE2V1, IKBKB, CCDC91, VIRMA, MRPL9, DUSP12, DZANK1, VDAC3, CIZ1, RAP2B, COA1, TRIP13, DSN1, COA4, BRIX1, GINS4, SIPA1L3, ASXL1, ALG8, CCZ1, ARL13B, GRB2, AP4M1, CCNL1, CEP97, FASTKD3, SHLD1, CMSS1, NGRN, BBX, CPNE1, SDHC, BYSL, MSL2, SLC35H1, NAXD, ACTR5, GTF2E1, RBIS, TESMIN, C7orf25, ATAD2, HERPUD2, ABHD3, AAMDC, GTPBP2, ARFGEF2, DPM1, SYPL1, CDV3, C8orf76, PHF20L1, PUF60, H3-3A, CDK5RAP1, FGFR1OP2, MALSU1, IFRD1, FITM2, ITGB5, KCTD3, DCAF13, CDKN1B, CNOT2, ELOC, BUD31, MED1, BZW2, CEP63, EBAG9, NAXE, ADSS2, ATP11B, PRPF3, XXYLT1, MRPS30, PABPC1L, ATN1, DHCR7, ANLN, ACAP2, VOPP1, SPIDR, TMEM248, YTHDF1, HPS3, LIPT2, CEP19, IGHMBP2, ATXN7L1, ACTL6A, CCND1, FAM91A1, GOLIM4, TMEM230, TRIO, TRRAP, DDX18, SLC25A13, COG2, DTL, RSRC1, APIP, LTAP1, RBM39, KBTBD2, CDK2AP2, DDX42, TMCC1, ATP13A3, TSNARE1, GMPS, FBXL18, BRAT1, RYK, STK3, PSMC2, DIDO1, CRLS1, KLHDC3, KDELR2, SDHAF3, ABHD12, NEIL2, PRKAA1, LANCL2, SRP9, TIMMDC1, ABCF3, EPHB4, ABCB10, BPNT2, LYSMD1, EIF3E, ACLY, DBR1, ARPC1A, ABHD10, RIOX2, CRCP, MTERF3, FSAF1, SEM1, DDX11, RB1CC1, ZNF706, DEDD, PLEKHA8, DBF4, TOP1MT, RNF121, AP1S1, AHCTF1, PTK2, VPS8, RBAK, ORC5, PAK1, SNRPB2, BROX, DNM1L, MAPRE1, ANKRD46, LAPTM4B, FBXO45, MRPS28, ATP6V1G1, EXD3, NDRG3, NADSYN1, CBX3, DLG1, RRP36, POM121, HEATR1, SLC12A8, ATP6V1C1, CLPB, ARMC8, RPN2, IFT57, CCT6A, ALKBH4, ATG3, UBAC1, CCT5, EIF4H, RNF170

Column: Table_1.xlsx-ESCA_del-Gene
Genes (286): UBE2G2, MED28, CHMP7, NDEL1, HDHD2, ALG8, CLASP2, SHQ1, DTNBP1, ANAPC4, CCNH, ANO10, MCM3AP, FOCAD, ATXN7, TVP23B, C2CD2, DCP1A, ANKRD28, RBSN, DYM, SND1, YTHDC2, BIN3, INTS9, AFG3L2, RAB28, PIAS2, MKLN1, SMAD2, BRD10, HMGXB3, MYL12A, AKAP10, ANKRD42, MCUR1, PEX14, RIOK2, RAPGEF6, SS18, SNAPC3, ELAC2, UBAP2, PGRMC2, NUP88, ATP6V0E1, TIMM21, DDX10, RPS6, FECH, BTF3, CHMP1B, PPME1, BAG4, GUF1, CANX, ELP6, DDHD2, SNX2, TRAPPC10, TPGS2, MAP2K4, DMAC1, SUMF1, AAMDC, RPP25L, CXXC1, TLE5, AASDHPPT, WDR1, NOM1, AK3, FIP1L1, AGPAT3, ABCF2, NSA2, ACTR8, CRYZL1, TPGS1, ANKRD49, SCAF4, TMA16, MIER2, FBXL5, GIGYF2, RHOA, NEK1, CLNS1A, CRAMP1, CWC15, CFAP410, CIRBP, KDM4C, ACOX3, CDKN2B, ACAT1, PRKAR2A, ATOX1, HMGN1, CCDC174, FBXW11, TNFRSF10A, EXOC4, PDLIM5, FOXP1, BAG1, KIAA1328, TTI2, ERI1, PICALM, KCTD6, ACSF3, FBXL17, ASAH1, DYRK1A, ZNF407, SMIM14, HAUS3, BORCS6, ASH2L, SLMAP, BPHL, FBXO8, B4GALT7, ARIH2, WDR7, TBC1D7, NCKIPSD, TVP23C, CLN8, AGK, BUD13, TMX3, FDFT1, CYB5D2, AP3S1, CREBZF, CCDC82, PIK3C3, ATP6V0C, HDAC3, SUCLG2, ZNF286A, GINS4, ELAC1, NDUFV2, TSR1, BRWD1, RRP1B, LMBR1, AASDH, HLCS, POMGNT2, CACTIN, EI24, C3orf38, CEP164, ATG7, CRK, BTG3, TSHZ1, CDKAL1, ANAPC10, COX10, RANBP10, CAPN7, ATP6V1E1, MEX3C, ELP2, RIC1, SLC75A1, MIMS1, PCM1, ACTR3B, NME6, DCTN6, CAMK2D, CTIF, ACAA1, PPP4R2, ELP3, KMT2C, AGPAT5, AFF1, ARL6IP5, RARS1, AMIGO3, CHMP2B, SMAD4, NAPG, ALKBH8, INTS4, TMEM11, IMPACT, SLC25A26, ANKS3, MRPS33, PRIMPOL, UVRAG, ARCN1, ITFG1, TAMM41, TRAPPC8, HIKESHI, CNOT8, THYN1, RFX3, C2CD3, VPS26C, CDKN2A, APBA3, CHCHD3, CREB3, VWA8, SLC30A9, DCAF10, ARPC4, ARF4, ADD1, ZNF236, TSR3, ATMIN, IL17RA, AGGF1, RELCH, RAB5A, PLGRKT, ATP5PO, DENND4C, TMEM126B, RBM28, ABCB8, UBE2G1, GNL3, STK24, APLP2, POLI, TXNL1, PWWP2A, DCLRE1B, LAP3, FBXW7, DHX29, ADPRM, ATP5PF, GPBP1, CFAP298, NDUFV3, PTS, AP3B1, AZI2, GRPEL1, PPP2R2A, KDSR, EIF2S3, UTP4, SARAF, ALKBH5, ATP9B, ACAD8, DCAF1, CCT8, CRBN, RSF1, ATP5F1A, CAMLG, SACM1L, CAPN10, ABHD14B, BIVM, EMSY, GID4, ARFIP1, PLAA, BRF2, KLHL9, ERCC8, BCL2L13, MRPL39, GART, PUM3, C18orf32, BIRC2, APTX, HMBOX1, MYL12B

Column: Table_1.xlsx-GBM_mut-Gene
Genes (17): PCLO, AHNAK2, PIK3R1, TP53, MUC17, NF1, SPTA1, MUC16, FLG, PTEN, RB1, PIK3CA, COL6A3, RYR2, EGFR, TTN, KEL

Column: Table_1.xlsx-GBM_amp-Gene
Genes (116): MARCHF9, REPIN1, ANKMY2, TMEM209, FBXL18, AP1M1, MDH2, DDX56, EPS15L1, CYREN, AIMP2, ZNF107, URI1, AVIL, RAB22A, SLC35B4, ARMC6, AP4M1, TMED4, CSNK2A1, CEP89, YJU2B, TNPO3, LMBR1, ATP23, R3HDM4, ARHGEF25, SNX13, NOM1, POT1, RBM38, COPG2, CBX3, XRN2, CUL1, VPS50, YKT6, VOPP1, DCTN2, CPSF4, CDK5RAP1, AAR2, CDC34, BAZ1B, LSM8, FASTKD4, AGK, TMEM248, BBS9, ALKBH4, CHCHD2, CHCHD3, C7orf25, RBM28, ERGIC3, NIPSNAP2, RBM48, MKRN1, EIF3G, JUND, URGCP, TMEM259, LIN37, C19orf12, PURB, LUC7L2, NUB1, CNOT4, EIF4H, CDK4, ABCB8, MALSU1, BTBD2, CCT6A, RCC1L, CIRBP, DZANK1, METTL1, POR, EXOC4, PPP1R35, TRIM24, CLPP, ACTR5, ZNF398, RHEB, APBA3, PHF14, RSBN1L, HM13, LSM14A, GGCT, COX19, ZNF862, YJU2, ABCF2, RAE1, KRIT1, ZNF506, EGFR, FARSA, AKAP8, WASL, LANCL2, CBLL1, ARPC1A, SEC61G, CASP2, SDHAF1, ZNF713, TIMM29, GTPBP10, CRNKL1, GID8, CSTF1, ATG4D

Column: Table_1.xlsx-GBM_del-Gene
Genes (231): TSPYL4, UFL1, DCTN3, TOGARAM1, FAM107B, RAB18, NFIB, MCMBP, DDX24, DTWD1, QRSL1, CDKN2A, ACO2, INTS6, PEX26, GNE, TERF2, PIP4K2A, GHITM, GTF2F2, SMDT1, MRPL18, AKT1, CEP43, PROSER1, RCL1, PRORP, PAPOLA, TDRD3, ACO1, RTL10, POLR2M, MED23, DNAJC17, ALDH1B1, HAUS6, HACE1, ABCD4, ZNF765, BLOC1S2, RCOR1, CDC123, FYN, DMRTA1, ABRAXAS2, OBI1, PIGO, IPO5, AK3, MELK, ARL2BP, NRDE2, TSPAN14, UBE2D1, ASCC2, NCOA4, KARS1, C1orf174, SPECC1L, MAP3K4, GMPR2, EIF2S1, RXYLT1, RPS24, DZIP1, ABI1, SYNCRIP, SRP14, AP3S2, DNAJC11, TFIP11, HDAC2, ECHS1, SETD3, CCDC117, ASF1A, PEX3, SEC63, EXOSC1, LARGE1, RB1, SIGMAR1, DOP1A, TOPORS, MAPDA, ATP6V1E1, MTO1, ERG28, DHX32, HBS1L, KBTBD6, CUL4A, KLLN, DNAJB12, BRD7, ATAD1, PPP5C, PRR14L, HPS4, SPRYD7, FAM219A, TBC1D22A, NAP1L4, RRAGA, RECK, CAAP1, TMEM242, AP1G1, FBXL3, SENP6, BRMS1L, EIF2AK4, CEP57L1, DDX50, NOL9, C6orf120, RSU1, ARHGAP22, CDKN2B, COQ6, FAM177A1, NFX1, KDM4C, ZC3H14, AFG2B, GOPC, MPDZ, MTHFD1, MIPEP, R3HCC1L, RANBP6, KCNRG, DCAF5, KLHL9, ACOT1, ZNF292, SMAP1, CDK8, APEX1, ALKBH1, DCAF12, DENND4C, PLGRKT, ANAPC16, ATXN10, ANXA11, MAX, PSIP1, GGA1, PCGF5, RCBTB1, C9orf72, DPF3, RBM23, AHSA1, YY1, NOL6, SGMS1, ABHD13, CCDC6, WBP1L, DDHD1, ARID4A, PSME3IP1, NUS1, HSDL1, RIC1, AKIRIN2, PRMT7, CDADC1, SFXN2, ING1, FBXO30, PCNX4, ICMT, FOXG1, GUCD1, MLLT3, TUBGCP3, GOLM2, CCDC171, PLPP6, PDCD4, ADSL, METTL16, TUSC1, GOLGA5, WRAP53, RTCB, APTX, CUTC, GANC, PUM3, ANKRD54, FAF1, CXCL12, MBIP, ARHGEF39, SLC25A51, ARF6, ZNF264, MTAP, ERMARD, PITPNB, EMC4, HYPK, FAM149B1, ESD, COG3, CCDC85C, MICU2, MMS22L, MSRB2, ADCK1, ZNF761, BORA, CPSF2, FAN1, CHST14, NSMCE3, PDCD2, UBE2R2, PTEN, EXOC5, AP4S1, EIF3J, KATNBL1, EMC7, CCNY, CERK, ACIN1
